Source: Rummagene, which extracts columns of genes from supplementary tables. Genes are given as human symbols even where the study used another organism, and not in the table's order.

Genes (12): AKT1, CDH1, CYP19A1, ERBB2, ESR1, ESR2, GSK3B, MAP2K1, MAPK14, MAPK8, PARP1, SRC
Column: fphar-16-1658536.nxml-TABLE_1-Gene_symbol

Genes (22): AKT1, ALB, AR, BRCA1, BRCA2, CDH1, CTNNB1, CYP19A1, ERBB2, ESR1, ESR2, GSK3B, HSP90AA1, IGF1R, MAP2K1, MAPK14, MAPK8, MMP2, PARP1, PIK3CA, PPARG, SRC
Column: fphar-16-1658536.nxml-TABLE_2-Targets

Paper: PMC12852401
